Gene lists read by software from the paper's tables and supplementary files (Rummagene). Names were converted to human gene symbols, whatever the organism studied; row order is not kept.

Genes (53): ADCY3, AP4B1, ARHGEF33, ATAD2B, BCL2L15, CAPZA1, CDKL4, CENPO, CERS6, DCLRE1B, DHX57, DNAJC27, DNMT3A, DTNB, EFR3B, FAM228A, FAM228B, FKBP1B, GALM, GEMIN6, HIPK1, HNRNPLL, ITSN2, LRIG2, MAGI3, MAP4K3, MFSD2B, MORN2, MOV10, NCOA1, NOSTRIN, OLFML3, PFN4, PHTF1, POMC, PPM1J, PTPN22, PTRHD1, RHOC, RSBN1, SF3B6, SLC16A1, SOS1, SPC25, SRSF7, ST7L, SYT6, TAFA3, THUMPD2, TMEM178A, TP53I3, UBXN2A, WDCP
Column: 13039_2015_113_MOESM1_ESM.xlsx-Supplementary_Table_1_txt-Supplementary_Table_1_Summary_of_genes_located_in_the_maximal_region_of_submicroscopic_deletions

Paper: PMC4316802
